Source: Rummagene, which extracts columns of genes from supplementary tables. Genes are given as human symbols even where the study used another organism, and not in the table's order.

Genes (12): STAT6, PGM3, DOCK8, FOXP3, CARMIL2, CARD11, STAT3, ADA, SPINK5, WAS, PEPD, STAT5B
Column: jaa-15-1681.pdf-1-Unnamed_1

Paper: PMC9701514
